Paper: PMC3668172
Gene lists read by software from the paper's tables and supplementary files (Rummagene). Names were converted to human gene symbols, whatever the organism studied; row order is not kept.

Column: 1741-7015-11-132.nxml--Gene_s
Caption: to facilitate a conceptual framework, and there is substantial overlap between each category (Table **2**)  Psychiatric disease susceptibilitiesMajor depressive disorder5-HTTTPH1TPH2FKBP5CRHR1CRHPBHTR3ASYNE1NR3C1--Bipolar disorderARNTLTIMELESSCLOCKCOMTSchizophreniaGWASMHC region on chr6DISC1DISC2ZNF804ATCF4NRG1RELNHTR2AKCNH2
Genes (18): BMAL1, CLOCK, COMT, CRHR1, DISC1, FKBP5, HTR2A, HTR3A, KCNH2, NR3C1, NRG1, RELN, SYNE1, TCF4, TIMELESS, TPH1, TPH2, ZNF804A
